Source: Rummagene, which extracts columns of genes from supplementary tables. Genes are given as human symbols even where the study used another organism, and not in the table's order.

Genes (7): SLCO3A1, OMA1, PITPNC1, EPHA4, GOLIM4, STC1, DDX42
Column: skae036.nxml-Table_3-Nearest_gene_to_the_top_SNP

Paper: PMC10914368
